Paper: PMC3337229
Gene lists read by software from the paper's tables and supplementary files (Rummagene). Names were converted to human gene symbols, whatever the organism studied; row order is not kept.

Column: 1471-2164-13-82.nxml--Gene_symbol
Caption: that cytochrome P450 genes and oxidant-related genes are those most highly induced by smoking [11-18,45,4**7**]  Small Airway Epithelium Expressed Genes Most Affected by Smoking1Gene symbolFTLPRDX1FTH1TUBB2CCLUNQO1UBBGSNTUBA1AALDOAMSMBC20orf114ALDH3A1TFF3WFDC2TPPP3TSPAN1S100PGSTA2PLUNCCRIP1RPLP1CAPSPRDX5RPS11RPLP2RPL8TPT1S100A6CD81SCGB1A1SCGB3A1CD74C9orf24CYP4B1C20orf85KRT19RPS18ALDH3B1TMEM190AHRRAKR1B10CABYRSPP1CYP1B1AKR1B15B3GNT6NOS3TPRXLSFRP2FAM177BPANK1LYPD2LYNX1AZU1ITM2ASAA4GAL3ST2NEU4PAX1ERP27
Genes (41): ADH1A ADH1B ADH1C AKR7A2 AKR7A3 AKR7L AMY1A AMY1B AMY1C AMY2A AMY2B ANXA2 CYP2A13 CYP2A6 CYP2A7 DHRS9 GSTA1 GSTA2 GSTA3 GSTA5 GSTM1 GSTM2 GSTM4 LEP MT1E MT1M MUC20 NOMO1 NOMO2 NOMO3 SMU1 SULT1A1 SULT1A2 SULT1A3 SULT1A4 TUBA1A TUBA1B TUBA1C TUBB2A TUBB2B VPS53

Column: 1471-2164-13-82.nxml--Unnamed_1
Genes (60): AHRR AKR1B10 AKR1B15 ALDH3A1 ALDH3B1 ALDOA AZU1 B3GNT6 BPIFA1 BPIFB1 CABYR CAPS CD74 CD81 CIMIP1 CLU CRIP1 CYP1B1 CYP4B1 ERP27 FAM177B FTH1 FTL GAL3ST2 GSN GSTA2 ITM2A KRT19 LYNX1 LYPD2 MSMB NEU4 NOS3 NQO1 PANK1 PAX1 PRDX1 PRDX5 RPL8 RPLP1 RPLP2 RPS11 RPS18 S100A6 S100P SAA4 SCGB1A1 SCGB3A1 SFRP2 SPMIP6 SPP1 TFF3 TMEM190 TPPP3 TPT1 TSPAN1 TUBA1A TUBB4B UBB WFDC2
